Gene lists read by software from the paper's tables and supplementary files (Rummagene). Names were converted to human gene symbols, whatever the organism studied; row order is not kept.

Genes (189): VPS41 EBP IL9 KIF23 DDHD2 POLR2H PNRC1 TMEM208 RPL29 TBCE BUB1B ALB ZFP36 CCT5 SRP54 PTTG1 PHKA1 RAB22A SIN3B ABCC5 PKMYT1 LRAT DKC1 SLCO1B1 RRAS PSMD2 ANXA5 PLCL2 PIKFYVE PPARA MBP TK1 GLRX2 CH25H NUP107 MELK MVP CENPN C1R RAD54L PSMD14 CENPF RIF1 CTPS1 DAZAP1 NRG2 CFDP1 FUT9 FBXO5 RCE1 RUVBL2 COMMD8 CDKN3 WDR4 KPNA2 PCNA PAM SPAG5 EXO1 EZH2 SMARCA4 SQLE PIR RAD51 KIF15 ATAD2 ABLIM3 FEZF2 EIF4EBP1 TXNIP GSE1 ACTL6A ESPL1 ARL6IP5 CDT1 DUSP5 CSE1L ZNF142 RRM2 MYL11 CMC2 CDC20 DHCR7 PPP1R7 ARHGEF6 TMPRSS11D LSM1 ZMYND11 PSMG1 H2AZ1 C1S POLA2 CEBPD RNF6 SNRPC SNTB2 BUB1 UBE2C UBE2G2 KRT23 PCLAF TTK BATF3 TGFBR3 EIF3L LMNB1 HYPK CYC1 TIMELESS ZWINT PSMC3IP RPL3 PCNT SMC4 CCT7 NDC80 ELOC PSMD7 PDS5A KRR1 MAD2L1 RANBP9 MX1 DSC3 PSMA6 MLYCD E2F1 DDX39A EIF4B BRF2 MYRIP OSTM1 MLLT1 DTYMK CTSV HMMR SERPINB1 DMD SNRPA1 CD44 HSPA14 KIF11 MACROH2A1 ATAD3A KIF20A NUP153 TXNRD1 TROAP PRAME ACOT7 RPL10 BIRC5 UBE2S GAS6 LAPTM4B TFAP2B FEN1 AURKA CCNE2 TPT1 RECQL4 SCAF4 MYBL2 VGLL1 DHRS1 PPFIBP2 SUGP1 DNMT3B CDCA8 WFDC1 SHOX2 BLM AP1G1 DUSP4 MTDH FANCA RACGAP1 CHAF1B XPOT UBE2E3 FADD WSB2 HSD17B10 NSD3 RRP15 DCN PSMA4 PSMA7 CCNJ
Column: gb-2006-7-10-r101-S9.txt--Symbol
Caption: hybrid equal-and-variable weight prognostic models in independent cohorts. Additional data files 7, 8 and **9**  Additional data file 9Gene ontology analysis results for the top 200 prognostic genes  Click here for file

Genes (17): KIF23 WSB2 MYL11 MELK PPARA KIF20A PTTG1 PCLAF AURKA MAD2L1 ABCC5 CDCA8 DHCR7 ZWINT TIMELESS MACROH2A1 RACGAP1
Column: gb-2006-7-10-r101.nxml--UniGene_symbol
Caption: identified an 'optimal' classifier of 52 genes (Table 2; Figure 2a-c; Additional data file **3**)  Top prognostic genes in ER+ breast cancerRACGAP1STK6HUMMLC2BMELKPPARADHCR7MAD2L1ZWINTKIF20ACDCA8KIAA0101TIMELESSPTTG1WSB2ABCC5KIF23H2AFY

Paper: PMC1794561
